Gene lists read by software from the paper's tables and supplementary files (Rummagene). Names were converted to human gene symbols, whatever the organism studied; row order is not kept.

Genes (8): SLC9A4 IRX1 CD8A AHSP AIPL1 HES1 GPR37L1 FGF4
Column: 12864_2019_Article_6240.nxml--Gene_name
Caption: digestion, (vi) the excretory system, (vii) the nervous system, and (viii) the limbs (Tables **2**)  Enriched DE transcripts between P0 and P5CD8AFacilitation of the transcytosis of soluble polymeric isoforms of immunoglobulin A and immune complexesAssociation with MHC class II and regulation of antigen presentation for the immune responseAHSPHES1AIPL1SLC9A4IRX1GPR37L1Related to the development of the midline structure of the forebrain, expressed in the spinal cordFGF4

Genes (1459): STRADB MCM2 PEMT ART5 TF RAB11FIP2 FKBP7 HMGA1 ARHGEF12 HUWE1 CNOT10 CKAP5 YTHDF3 BICD1 POLR1F IL1RN PGF TUBGCP3 ALG1 GON4L BRD3 APOA2 CACNA1S ATG4C NARS2 CRABP2 RBP2 MED28 PSEN2 FOXI1 LURAP1 ARL4A OTC ZBTB17 GADD45GIP1 ERCC3 UPB1 HMGB2 SMURF2 NDUFS1 STX1A SRPK1 FDX1 LIG3 MBIP ARIH1 ASPN PLA2G4E SDE2 RGMA HTRA3 NFATC4 LDLRAD4 TRIM2 IFRD1 MTHFD1 APBB1 LGALS4 HMGCS1 RPS4Y1 PLAT CEP78 LLGL2 PACS2 KIF20A DNAH2 ETFB EPHX2 DNAAF5 EHBP1 SYT11 ESRP1 NSFL1C SEMA4B FMOD UBAC1 TRIP10 WDHD1 SREK1 JAG1 ORC4 ATIC TEAD1 TOLLIP B3GNT8 PLEKHH1 PPP1R2 NCK2 ATG12 MAPK1 GDAP2 YTHDF1 DMAC2L MDH2 SNTB1 SPATS2 ALDH4A1 MTMR14 OGFOD1 PRPF3 B3GAT1 GYS2 CERT1 FAR1 GPR50 AMOTL2 NAP1L4 SLC12A9 HHEX EMC1 SKIC8 VEZF1 SLC30A1 PEBP1 MTMR2 HOXB7 MMP11 KCNJ8 WLS BAZ1B ZMYND12 SERPINH1 OSBPL1A TUBGCP6 SH3PXD2A OSTN SLC25A12 VPS37A FBXL14 BSG TNMD DERL2 GMPR SRP54 ZFX SLC9A4 ASB16 SRD5A3 NFIL3 BCO2 DLG1 P4HA2 NSUN5 RAD21 RPN2 TCP1 KEL LPCAT2 DCN TOB1 SEPTIN9 ACP1 RELA SLC40A1 ECH1 EIF1B TFR2 ADRA2C SH3BGRL3 KIDINS220 SCAMP2 CDCA8 CLN5 SMAD6 FOS GJB1 HDAC2 TRIM29 PIGH ENG NF2 CREBRF FAT4 RFLNA DSP TMC6 VSIG4 HYAL2 LAMP1 GNB1 PLBD1 SLC39A6 AP5M1 FJX1 MYH9 PSMG1 CDC42EP1 CDC42BPB KLHL13 TBATA RO60 UPK1B TUBB6 GLO1 STAT1 AMT CXCL14 ZBTB1 CPSF7 SLX1A PIF1 SRRM2 NADK2 CTSS BARX2 UGDH UBLCP1 IFT27 TMPO NOXRED1 TOR3A POLE3 RAD50 ARHGAP17 ADIPOQ SALL1 ANKHD1 TTC12 WDR1 REG4 SART3 ANKRD50 VSIG8 RPS14 EPOR CHRNA3 CDAN1 COPS2 BHMT KLK14 NSUN6 PGAM2 TEX10 VMP1 GOLT1B NEK2 MTAP VDAC3 PEAR1 UXS1 CITED2 CHST12 CCDC92 OXNAD1 VPS16 UBE2N PDLIM5 DUSP6 CDKN1A SSU72 RNPS1 DYNC1I2 ZNF639 SYT1 GNL3 PHC1 FUNDC1 MCC RARS2 ACTC1 TSPAN12 ACSBG1 BDH1 RFC4 P4HA3 SLC25A39 RHOV SNRK KLF1 CCDC9 B4GALT7 UNC5A PRDX3 PSMD6 FASTKD2 CMBL NSMCE2 FBXO7 PSME1 INTS3 RPL34 PIP4K2B MED14 GPC2 ORAI1 PSMB5 NUMA1 IRS1 JPT1 ATP6V0A1 PSMA5 WNT2B ZNF503 ACTR10 PDK4 THTPA HSPA4L ITGB4 ATP5F1D KRT23 ST3GAL2 RFC1 SYTL1 GCG ALAS1 SSX2IP MAL CCNDBP1 NAA15 ETV5 TUSC2 AKAP10 PIR NUP85 SPSB4 SSBP2 COPG1 NIPBL UROC1 CIDEA SSR1 SEPHS1 USP28 KIF17 TNNC1 PLA1A RPL9 AFG3L2 TRIOBP PGAM5 HEXA DDX52 RAPGEFL1 PBX2 MYL4 CEBPE TAF1D DNAJA2 TDRD10 PKP2 ABCB4 XPOT SNX7 THBS1 RPL21 ALS2CL SEC31A TYSND1 SLC35F6 GGPS1 PIAS2 MAP4K3 DRAM2 AGL EIF4A3 CLK1 PSMD8 FDPS PLIN2 CHST1 APIP SNX9 ACAN SEH1L NMNAT3 PPOX PYCR2 CPB2 HSPA2 C4BPA SRRM1 NCLN MTF2 NOP53 CORO1C DUS1L OXCT1 IGFBP5 AIMP2 UBXN4 YEATS4 PSMC5 TAGLN3 RPL28 LIN7C STAU1 CLP1 HNRNPUL1 PLRG1 ADAMTSL5 RRM2 CEP70 GLDC M1AP CIAO2A RND3 CLDN4 TNFRSF11B LCK ICAM2 TNFRSF12A MYOM2 DNAJB2 PPIP5K1 GORASP1 RHOT1 RHOA P3H2 AHSP HOXD10 PKLR HAND1 ISY1 IGFBP4 SMS STYX FLI1 EBF4 DAD1 STAG2 ICE1 CCDC78 VSTM2L RPS6KA3 MED12L SLC39A1 KLC1 FGF4 CIDEB SGO2 MRPL58 PIAS4 UROS AKAP8L ARHGEF19 FUZ TPX2 BLOC1S4 SETD3 APOA1 CRYBB2 PIP4K2A ST6GALNAC5 IER2 GRPEL1 IP6K2 GAST MVK HMGN3 SYT9 PTCH1 P2RX3 MAP1A MGST2 KCNK3 PTK6 STK36 INHBC ING3 PPIE CST6 CARD11 RYK CAB39L TARS1 MGST1 CCL19 RPLP0 GDF1 SCNN1B CTCF MAP1LC3A TFAP2A SULF1 PRDM4 NSMCE4A SKA1 RAD51AP1 ZMYND10 CSNK1D ULK3 HOXB9 RIPK2 RGCC HSPA5 MMP9 FBP1 PLAC8 UBE2E3 TMEM33 PIGV CC2D1A LAP3 DNASE1L2 ASF1B SPATA22 RPL10A CHD7 SCAF4 EIF3F BPHL PROC GDI1 CHN1 ATOH8 QDPR PAPSS2 FAH LDHA PDGFA ARRDC2 LEF1 RPL26L1 RCC1 MYO1B BBOX1 NOVA1 ZFPM2 TCP11L1 DNAH3 TJP3 DRG2 XIRP2 NSUN2 CDK3 PES1 MME ZFYVE26 CUL2 CLEC3B DHX9 SLC3A2 METTL21A ZSCAN16 ATP2B1 ATF7IP2 CETN3 LUC7L SLC35A1 BLVRB COPB1 TMEM38A RTF1 AIPL1 TFAP2D SERPINB11 RAB10 PPIB MALSU1 BRD2 ANGEL2 PTPRA CLTA MAD2L1BP SGCG TBC1D32 NLRP12 HOXC6 VGLL2 CETP TP53INP1 ELOVL1 SLC6A1 COTL1 SRSF6 TLE1 CIAO1 PRDX1 KHK RARB CA8 EPAS1 RBM45 MDM2 TBP DDX47 MRPL15 ZC3H7A POLE TBX6 ATPAF2 SERPINF1 KCNMB1 UPP1 COL1A1 CALM2 MAP1S MYL1 FZD2 RASSF5 RPL30 AKR1D1 TCF20 GLRX RHNO1 FSTL3 PDZRN3 TCAP TMUB1 GATA2 ATP5F1A GRB2 COG6 CASQ1 NUP98 B9D1 HAND2 GAMT CMTM7 GDE1 IPO11 HEBP2 MYOG PDHA1 GCLM NKD1 PANK4 DENND2D MSL3 RPA3 CAPN2 ALOX12B AGT ARHGDIG SNX5 C8G APOOL ZCCHC10 GAS2 SNRPD3 TREML1 DUOXA2 IFT57 FLOT2 FBXW5 AGTR1 NDNF TUBA1B HES5 MOV10 SERINC3 ANKRD13B NOAZFP KIF5C PDX1 SHBG FGG EIF4E2 LONRF2 ANXA5 KIFBP SAMHD1 ZDHHC13 INTS11 LCP2 F9 CHIT1 RBM39 C1QTNF6 IRX1 UBXN11 ASS1 HMOX1 CDC16 EIF2A ALB DNPH1 NEU1 OTUD4 PLOD1 CSF3R RPL37 FGD1 ALKBH8 PAF1 BCDIN3D RFTN1 CNOT6L TRMT13 MED30 ATG16L1 SRSF3 MTMR3 THYN1 ELAC2 RPL22 SYVN1 MYL3 WDR12 MIF4GD WDSUB1 EIF3E ACO1 NT5C TP53I3 ACLY TRAPPC1 WARS1 MYL10 ARHGAP10 NANP UPF2 TMEM52B HBP1 RCN1 TM9SF2 ANXA1 HES6 CPOX YIPF1 ZNF521 ASAP2 TPPP3 RPS19BP1 NAPA TRIM9 WRAP73 MIA3 GMNN PEX16 ARHGEF40 PRUNE1 RASD2 B9D2 HEATR1 MXD1 F12 SERPINI2 GPBP1L1 YY1 RPS15A UBE2C RELB TBCA GLT8D2 SEMA3G GDF5 PIK3C2B LTV1 CDC40 WWC1 RPS16 MAP3K6 TP53RK CNKSR2 ATP10D GLUL CCT2 HGFAC ACTG2 BAMBI TREX2 WDR48 RAD51C DPY30 SLC46A1 DMTF1 HTATSF1 OGFOD2 SUMO2 SLC16A3 MKNK1 B4GAT1 PKIA ALDH3A1 USP54 SCARB1 NR2F6 ATP2C1 OMA1 PAIP2 TLCD3B LHX5 ACP5 IMPDH2 CHAC1 IARS2 EMC2 MRPL37 RPL14 FKBP5 CHDH SNAPC2 PFKFB1 PRXL2B RPL7 ZFR TRAPPC12 SLC6A13 DHX15 POMC MED6 PYCR1 PDGFRB ZNF79 RPP30 EGFR TOX4 C5 EPS8 TIMMDC1 SFR1 TPM1 S100A10 NAXD ALDOA SETDB2 SMPD3 THY1 WDR3 ACTN1 SLC25A48 CNMD ETNPPL COL5A3 POLR1G BMP2K SGK1 RIOK1 SATB1 LRFN4 ZNF536 TRA2A TMF1 VPS35 P2RX2 COQ6 FBP2 SLC25A11 WDR75 KCNJ11 NPEPL1 DERA ZNF777 CERKL TENT5A CDKN2D TNFRSF21 KEAP1 KATNA1 SPTB FKBP3 GPSM3 FUT8 ADAMTS4 ANGPTL3 GOT1 PSMD12 SHMT1 MRPS11 ING4 GPR37L1 STC2 CDC42EP4 NCDN SLC27A2 CNRIP1 LACTB2 NCKAP1 B4GALNT3 MSX1 SLC8A3 NOSIP FGL1 TM7SF2 TXNL4A ANGPTL8 GOLGA7 PARVA TBCC XYLT2 REXO2 ZFAND2B AKT1 RAB1B METRN NSL1 ALDH1B1 DMC1 GFRA3 MCAT KIF15 RGS3 ZBTB20 GRSF1 UTP20 ID3 SENP6 BASP1 AKR1E2 DMRTA2 CCDC47 RAB8A ORM1 ATR DNAJC21 TTC9B RPS4X MTBP REV1 ZMPSTE24 LGI3 HGS LACTB FHL3 RPL10 FARP1 ADRA1B EPRS1 PIGK FBF1 ADGRB1 CISH MCMBP MMUT ZHX3 AVEN KDM6A RNPEP SF3A1 E2F8 DNAH1 ALDH8A1 HNRNPH3 PITX1 NOM1 ANAPC2 MRPS10 MYZAP IGFBP3 PIGR NMRK2 PTCD2 ZNF827 EGFL7 LANCL1 RACK1 KLC4 DNMT1 ATP5MC3 EIF2S1 RNF182 SNX6 TAF1A CLK4 AP3D1 CPB1 JAG2 ITIH2 TIMM10 RAB3GAP2 PYGO2 IL17RC CCL25 PRPF39 DUSP1 PRPSAP2 BCAS2 HSP90B1 FOSB CTR9 MAD2L1 INHA SNAPC1 GMPPA FUBP3 CD82 HM13 PHYH CRYBA4 TTC21B CALB1 BUB1B ERFE APOA4 RCC1L NEUROG2 NTMT1 TSPO2 SC5D SST STAT6 HPS4 RPS11 PPFIBP1 RSL24D1 AGPAT3 F7 PROS1 FGB LNPK EIF4E3 SCOC PLA2G1B SNN PRPF40A SBK2 TP53BP2 EEF1B2 CHMP4C AHCTF1 MMP23B UBE2B CDK10 EHD4 CHRAC1 CPS1 GTF2E1 SURF6 LCMT1 RALGDS UBE3B ITGA2 MED22 GBX2 ASB6 UCN MPHOSPH10 STAC2 ADAMTSL2 RPS6 USP13 HSD17B2 LPIN3 DYRK3 YWHAH DYNLT1 SNAI2 CYRIA RAMAC CHCHD2 CAVIN1 RNASE4 SH3BGRL VLDLR SARDH TMSB10 AMBP C1S TAOK2 TRIM35 PUF60 FAM3B PRPS2 SRP19 SEMA4C LECT2 COLGALT1 ZPR1 ETV6 HSD17B12 ESD NUP133 CHCHD3 CD8A RADIL TFAP2C OSBPL9 GOLGA5 MAP2K1 KIF1A PAPSS1 RPL35 PDIA4 NDUFS4 ACTR6 DCAKD DPY19L4 NOS3 PINLYP CDC34 MCM4 SMARCA5 TCAIM TAF11 ELOA APOLD1 SLC35B4 C4BPB CBX1 CDA ADPRS IRX3 CHIC2 CCNB1 CD74 ART3 HDAC5 S100A16 PPP1CC KMT5B HDX COLEC12 GNG3 SKIC3 GAN RBMS1 SEPTIN11 ZNF629 DLL1 MOGAT1 FN1 TBC1D2 GTF2B DPP7 ID2 HMGXB4 AP3M2 HEXD RBM28 LIPC TPR CAMK2B NIFK COXFA4 SMARCAD1 ADIPOR2 SMNDC1 SLC25A3 PROZ PFKP NOD1 MIPEP SOBP MDFI COP1 DAAM1 STARD13 REV3L TMCO1 PPIL3 PTK7 MMP14 NEUROD6 NFKBIZ CHSY1 MRPL38 DENND6A RUSC1 NUP205 KDM4C PPM1M MEIS2 DSCC1 EP300 MID1IP1 PTX3 WNT10A PAFAH1B3 COL15A1 WASHC2C SNRNP25 CNOT2 TIAM2 SFRP2 CHP1 IMMP1L B3GALT4 PLD3 PCF11 PSRC1 ADM2 TST PCID2 WDR33 HRG TSC22D2 GHRL RANBP9 CCNL1 PHOSPHO1 EIF1 MAN2B1 VRK3 CRIPT PHGDH CAT STXBP6 SCD TWF2 SNCAIP BBS7 SNAI1 PDLIM7 HSD17B4 ISOC1 PPP1R1C LIX1 PLPPR3 S100P SOD1 COPS4 RBX1 UAP1 PPP1R14D NT5C3A CCT5 CARHSP1 STRAP SRFBP1 NPB RPE65 MRPS17 CAND1 RAB17 RANBP3L L3MBTL3 TPM4 UBAP2L CHAF1A TBCCD1 CHD2 SBDS NUP93 PELI3 HAO2 PPP2R5E PRSS23 UBC CHAD PGK1 COQ8A EEF1AKMT3 NEU2 GJB3 MBOAT7 HACE1 CLK3 TRIM3 FBXO4 SLC46A3 EXOSC3 DCTD SRSF7 HCAR1 GDPD3 ZMYND11 SEC23IP SLC13A2 SPINT1 HOGA1 ITPA CTNNAL1 NLGN3 PPP1R36 POGLUT2 TUBB4B CRYAB SAFB2 SLC11A2 MMAB ATP7B TRIM45 LMCD1 NUCLEOLIN PDZD8 MAP7D2 ORMDL3 SAT1 NFKB1 TBC1D16 SOS2 RRP15 NOA1 HMBS G0S2 CTNNB1 TRIM54 LMAN2 ZNF774 DAZAP1 CETN2 PRKCH ENO3 TNPO3 PDIA6 FMR1 ALAS2 TIGAR MPI JUN ZBTB12 SQLE EPHB6 PHF10 GDPD5 DSE ATXN10 HAUS8 SSTR2 CCND2 PPP4R4 DBR1 NAA50 TTC9 CD3D GLTP TBL1XR1 CES1 NUP107 RINT1 EPB42 DDR2 SIPA1L1 PARP16 OTP ARL6 GALNT2 GPNMB SLC35C1 AMFR AGMAT ZNF326 FOXN1 VCAM1 FECH FKBP1B PLG CENPK ACAA2 KPNA2 SERPINE2 MKLN1 ANP32B MRPL44 CD3E EIF3D LTBP1 APOH MTREX PDXDC1 ELMO2 PM20D2 MIOX GOLIM4 KLHDC2 DECR2 EDC3 DDX54 SNX1 DCAF13 SPP2 HOXB6 KLHL31 LARGE1 IFT81 AKIRIN2 TIE1 ITPRID2 GAA REXO4 FYB1 TXNL1 AP3M1 SACK1G TTR NOP58 AMACR HAO1 PUM3 MRPS27 AFP PSKH1 AAMP PHYHIPL KLHL35 P4HB CDCA7 C6 NME7 SET C1QC ESRRG LMBR1 PPP6R3 BABAM2 SFXN3 VWA1 RPL5 NSMAF RPL17 CLDN10 CLUH DNASE1L1 STX12 GLYCTK HES1 RAB4A RPS28 PCCA MRPS22 MYOD1 ABCB9 RGS18 NR4A2 TOP2B PMS1 COQ9 NIT2 BEST3 EFEMP1 PYGL CDC5L MMP2 SLC35A3 PEX5 CRH HOXB2 TAGLN2 EGFLAM STAG1 UBE2V2 NPC1 PRPF19 PSMB10 RNF7 CD70 AGMO TSC22D1 AHCYL1 PDIA3 GATA3 BRPF1 GSK3B RBL2 CDR2 ARPP21 LAMB3 DUSP7 YDJC RAP1GDS1 HYOU1 PFN1 PDC SPATS2L NRAP LGALS3 NUDCD1 DNAJC7 SRMS KRT20 CIAPIN1 ANAPC10 ZMAT5 GJC1 BMP4 SNX17 MCM3 NYAP1 WTAP FH KDR DNAL4 WDR45B SIL1 RPS12 LGR6 DHRS7B CEP250
Column: 12864_2019_6240_MOESM6_ESM.xlsx-total_DE-Gene_name
Caption: most significant GO terms are shown in Figs. 4 to 8 and Additional file **6**  Additional file 6: Enriched GO terms obtained through ClueGO analysis. Gene names and GO terms of biological processes for enriched transcripts analysed with ClueGO. The data are presented in eight sheets: all results for the three stages (“total”), differentially expressed results for the three stages (“total DE”), differentially expressed results for P0xP5 (“P0xP5 DE”), differentially expressed results for downregulated transcripts at P5 in relation to P0 [“P5(P0) DE down”], differentially expressed results for upregulated transcripts at P5 in relation to P0 [“P5(P0) DE up”], differentially expressed results for P5xP10 (“P5xP10 DE”), differentially expressed results for P5xP10 (“P5xP10 DE”), differentially expressed results for downregulated transcripts at P10 in relation to P5 [“P5xP10 DE down”], differentially expressed results for upregulated transcripts at P10 in relation to P5 [“P5xP10 DE up”]

Genes (171): CRABP2 CHD7 CRYBB1 CD3E CST6 RPL10 BBOX1 GAST MTF2 AIPL1 HMBS TWF2 USP13 NUCLEOLIN DNMT1 GPSM3 UROS PGAM2 APOA4 RAB11FIP2 BLVRB CTSS GOT1 RRP15 MAP4K3 MAN2B1 ACP5 PSMB10 AAMP LCK EPHB6 HYAL2 CHAD AGL COQ8A DYRK3 PFKFB1 S100P CD8A TBP AHSP HHLA2 LDHA TSPO2 ENO3 KLHL31 B4GALT7 RBP2 CRYBB2 APIP VRK3 KCNJ11 PTX3 EPS8 CAMK2B P2RX3 DCAF13 ACTN1 MT-CO3 PPP1R14D PKIA HUWE1 IRX1 PDHA1 PPOX CIDEA PIGR GRIA2 NPEPL1 HES1 S100A10 PPP1R36 ALDH1B1 MMAB SRD5A3 PTK7 TUBB4B CD3D SLC16A3 TPM1 MED22 PBX2 CHD2 KLF1 HEXA RAB1B MYOM2 PPP1R2 PDGFRB MCM2 PLA2G4E PRPF19 TUBB6 DNASE1L2 IL17RC NUMA1 ACAN WLS SRPK1 SYTL1 COL9A2 CRYBA4 ACTC1 NUP133 ATP2B1 CHSY1 FECH HMGA1 LDLRAD4 ADIPOQ RPS4Y1 MYOD1 MOV10 KRT20 CCDC78 DUOXA2 CRYBA1 MCM3 GPR37L1 CCL25 GJC1 ALDOA ERFE FGF4 P3H2 NFATC4 MED6 CD74 SOBP SET PINLYP CHIT1 LGALS4 PTK6 NAP1L4 MSL3 PUM3 CLEC3B MSX1 UGDH SLC9A4 FASTKD2 MMP9 MYL3 MAP1S BRD3 STRAP PFN1 KIDINS220 CASQ1 ALDH3A1 LARGE1 SST CETP ALAS2 EPB42 TCAP HMGN3 POLE GPC2 SYT1 P2RX2 MYL1 FBP2 TOB1 DAAM1 ACTG2 HSPA5 PFKP PGK1 CXCL14
Column: 12864_2019_6240_MOESM6_ESM.xlsx-P0xP5_DE-Gene_name

Genes (65): FBP2 HES1 AAMP NFATC4 ALDH3A1 DCAF13 NPEPL1 POLE PFKFB1 MAP1S HUWE1 COQ8A MT-CO3 ALDOA DNMT1 TPM1 MYOD1 PFKP MCM2 PGK1 MED6 NAP1L4 MSX1 PBX2 SOBP SLC16A3 PRPF19 ACTC1 TWF2 SRPK1 KCNJ11 PTK7 ACTG2 RRP15 ALDH1B1 MED22 PTX3 PGAM2 CASQ1 HYAL2 APIP PFN1 PDHA1 HMGA1 P2RX3 UGDH SET WLS B4GALT7 S100A10 CHSY1 MYOM2 IRX1 RPL10 MYL1 LDHA AGL FASTKD2 ACTN1 MCM3 PUM3 HSPA5 LARGE1 RAB1B GOT1
Column: 12864_2019_6240_MOESM6_ESM.xlsx-P5_P0_DE_down-Gene_name

Genes (52): SST VRK3 CRYBB2 EPS8 CST6 UROS CD3E CIDEA ERFE HMBS HEXA PTK6 SYTL1 MMP9 KLF1 APOA4 GPSM3 CRYBB1 CD8A EPHB6 EPB42 CRYBA4 CCL25 ATP2B1 DUOXA2 IL17RC BLVRB MMAB PLA2G4E GAST SLC9A4 HHLA2 CD74 CAMK2B ALAS2 ADIPOQ COL9A2 ACP5 SYT1 FGF4 FECH CTSS LCK CD3D SRD5A3 PPOX AIPL1 MAP4K3 PDGFRB AHSP PIGR CRYBA1
Column: 12864_2019_6240_MOESM6_ESM.xlsx-P5_P0_DE_up-Gene_name

Genes (123): PFN1 HSD17B2 CPB2 STXBP6 MKNK1 FBP1 ANGPTL3 APOA4 AGMAT CPB1 CNMD FGG CEBPE MGST2 RAB17 ORM1 AMBP AMACR CPS1 SERPINI2 C1S PDGFA PPIB APOLD1 MED6 SLC40A1 MME C6 ZFYVE26 FAT4 HOGA1 APOA2 HCAR1 HSD17B12 PLA2G1B ANGPTL8 SAT1 ASS1 AHSP AKT1 HAO2 SATB1 SPTB HMGCS1 LIPC HHLA2 FGB SLC27A2 AGT MOGAT3 PLG RNPEP ATXN10 SLC30A1 PEMT RAD50 FSTL3 KEL ALAS2 KLF1 GHRL OTC C4BPA HGFAC MIOX C5 KLK14 PROC TF EPOR AFP CES1 TSPO2 LPIN3 CAMK2B EPB42 BHMT BAMBI FOS APOH AGMO CHRNA3 ITIH2 CSF3R VSIG4 GRIA2 TCAP GDPD3 PDHA1 C4BPB MYOG CD8A PROZ C8G UPP1 FECH SLC6A12 RPA3 CAT UROC1 PLAC8 ACO1 TBX6 GYS2 SELL F7 ESD F12 TTR F9 ZBTB20 PHGDH LCP2 PLA1A PFKFB1 PDGFRB MOGAT1 HRG TREML1 NR4A2 PDK4 CPOX ALB
Column: 12864_2019_6240_MOESM6_ESM.xlsx-P5xP10_DE-Gene_name

Genes (93): TSPO2 C8G HSD17B2 ASS1 TF C5 LIPC F12 PPIB AMACR ALAS2 AGMAT FGG HOGA1 PROC MGST2 MOGAT3 SPTB ACO1 CPOX C4BPA AFP SERPINI2 SLC27A2 CEBPE C1S STXBP6 C4BPB PLA2G1B MOGAT1 GHRL PLA1A CPB2 KLK14 ANGPTL8 HAO2 VSIG4 MME APOA4 LPIN3 HRG MIOX APOH UPP1 CPB1 F9 PLAC8 EPOR OTC TTR CSF3R TREML1 AMBP PFKFB1 BHMT CAT UROC1 SELL AGT PFN1 EPB42 CNMD GDPD3 PHGDH PEMT FGB CPS1 RAB17 ANGPTL3 RNPEP ITIH2 ORM1 C6 SAT1 APOA2 FECH FBP1 F7 HMGCS1 KEL GYS2 ESD ALB PROZ AGMO CES1 PDK4 SLC30A1 SLC40A1 PLG PDHA1 HGFAC AKT1
Column: 12864_2019_6240_MOESM6_ESM.xlsx-P5xP10_DE_down-Gene_name

Genes (6): CAMK2B FOS PDGFA PDGFRB AKT1 GRIA2
Column: 12864_2019_6240_MOESM6_ESM.xlsx-P5xP10_DE_up-Gene_name

Genes (466): GIMAP6 UTP3 COL2A1 GJC1 CHAD TFF3 PDGFRB RASAL1 CRYBB1 KLHDC9 HMGN3 MBLAC1 RPS10 ACADS ADIPOQ GIGYF2 DLAT PIM3 DOCK2 PPP1R2 PSMB10 LTB4R2 CMBL PTPRCAP TNNT2 PTK6 MAP4K3 CARS2 GABRQ CRYGN TMEM182 DAAM1 CD3D ZG16 ZCCHC14 POF1B ASIP DMPK ZRANB2 CHD8 HIC1 TMCC2 PBX2 TIMCC KLHDC2 ATP2B1 HES1 TLNRD1 DYRK3 SYTL1 ZNF703 OTOR TENT5A MYL3 MAPKAPK2 KIDINS220 VRK3 TUBB6 ICAM2 CETP COL9A2 CPSF7 MECP2 PUM3 CYP11A1 AVEN IL17RC EIF5B NUP133 PHC1 MMP9 KCNN1 MAN2B1 FBLN7 H1-10 TSPAN8 SLC25A3 BLVRB APOA4 CDH3 TFAP2C LDB3 LOC124903407 TXNRD2 POPDC2 RAB34 PRPF19 CHIT1 ACTN1 KLHDC3 HEXIM1 GKN2 SIK3 DMAC2L NR1H3 IL2RG HSPA5 STAP2 CDK2AP1 CCL25 KLHL31 IDI2 TRAF3IP3 GRIFIN LUC7L APIP CDKN2C TMPRSS11A CRYBG1 RBP2 RAB11FIP2 ARPP19 ZNF629 ACTG2 EIF4EBP2 CTSE RBM24 NAP1L4 MAP1S MATK CERS1 NFE2L2 ASB16 CD3E FLAD1 MAP3K6 TCAP ITPRIP ACTC1 KREMEN1 FASTKD2 CD8A BFSP2 MED6 PLA2G4E VSIG2 DUOXA2 RGL3 CD68 EEF1G NSUN2 MOV10 FGFBP2 SH2B2 SST SOBP FAM3D CDC34 PDCD11 PELP1 FNDC1 USP35 KCNJ11 TUBGCP6 SCN2A MS4A1 FAM89A ALDH3A1 HMGA1 SLC12A2 FBP2 AIPL1 PINLYP AAMP ATOX1 SLC44A3 HSPB6 MAP2 DSCC1 MRPS10 MSL3 ATP2A1 SLC39A7 LMOD3 L3MBTL2 TSN PYGM HAMP HNRNPA0 MBIP DLG3 TMPRSS13 ATAD5 SPTA1 PPOX DHX29 JUND CLEC3A PGK1 LPO SLC9A4 MZB1 THEM5 PLEKHA7 P3H2 TNMD CKMT2 NUDT22 PIGR CRABP2 EAPP PDLIM5 KLF1 CAPZB EVL ASB10 SH3YL1 SACK1C WDR13 AADACL4 CRYBB2 P2RX3 GKN1 DRC11 ZNF326 C19orf47 IGSF9 CROCC2 ERFE PHRF1 SYT1 GDPD2 GAST UQCRFS1 GOT1 DNMT1 SLU7 ALAS2 CNGA1 MATN4 PKIA TBX4 GPR37L1 DECR1 TPM2 RAB1B NUMBL TYROBP GPC2 SPTSSB FAU PDHA1 LCK GAS1 IKBKE CENPA CFAP20 MSX1 TTC12 EIF1B B2M HEXA CCDC78 WNT11 CLEC3B UCMA MYCBP2 UBAP2 NYNRIN UGDH PPP1R14D ANK3 LGALS4 AHSP TWF2 RSPO3 ALDH1B1 TWIST2 RNF181 DENND2D FAN1 TPM1 NFATC4 GJB3 AGL P2RX2 S100P MYOD1 PFKP SHBG UROS CRYBB3 SSBP2 PRR36 CD74 CRYBA1 LDHA GYS1 MBNL3 WLS FCGBP BAZ1A OTUD4 ITGB1 TUBB4B SCARF1 NUMA1 MYL1 TAMALIN PTGES3 NCAM1 KLK13 CAMK2B EPB42 YIF1B TMEM86A DNASE1L2 B4GALT7 GRIA2 ITSN1 TUT4 PTX3 NRDE2 PFKFB1 WDHD1 MYOM2 HHLA2 ATP13A4 TM4SF5 TTC22 SRPK1 RBM10 KRT17 MT-ND5 CHD7 GPSM3 ENO3 NELFE NXN PPP1R36 TXLNB DCAF13 PSIP1 ACP5 HLA-DRA ABCG5 TRIM63 KLHDC4 TMEM132C UBTF CALML3 CBS NT5DC4 EPS8 LARGE1 CEL RHCE DDX18 BRD3 RECQL4 MCM3 SPINK5 CIDEA PCSK7 PAQR6 NRXN3 KLK11 CHI3L2 HYAL2 MMAB TRPV2 ARSF ASAH2 POLE TBP CASQ1 HAO2 TBATA CHD2 PUF60 IL18R1 CYTL1 PFN1 CLCA2 DMAP1 IRX1 CIMIP2C KRTDAP LXN FLNC NOVA1 ABCG8 HMBS MEIS1 IL36RN SON SET TFF1 ISOC1 RCN1 CTSS ANKHD1 FECH SCRG1 SPNS1 RWDD3 EPHB6 LIM2 TOB1 CRYBA4 CHD3 GUCA2A PGAM2 LMTK1 KRT20 IL34 CHCHD3 CST6 CENPB RAD51B SLC16A3 EEPD1 RPL10 NUCLEOLIN CELSR1 CHADL CHSY1 RRP15 MYBPC3 TBC1D17 GCHFR GPX2 U2AF1L4 NPEPL1 CTRC SLC46A1 MYL5 LDLRAD4 ACAN S100A10 MED22 ETV6 PTK7 THOC2 ZFTRAF1 FGF4 BBOX1 VEZF1 SYNCRIP GAL3ST4 VAMP8 MTF2 SRD5A3 NFIB STRAP TRIM9 COL11A2 USP13 SLC22A6 ATF7IP2 HUWE1 CXCL14 STIM1 S100A13 SLC12A9 COQ8A PDZD8 SUCLA2 TRPM8 FAM25A TSPO2 CLCA1 TXNL1 MCM2 ALDOA NOL12
Column: 12864_2019_6240_MOESM3_ESM.xlsx-P0xP5_DE-Gene_names
Caption: the analysed stages: 109 transcripts were exclusively expressed at P0, 149 at P5 and 2**3**  Additional file 3: DIAMOND results for the assembled opossum transcripts. The data are presented in seven sheets: all results for the three stages (“total”), all results for each pair of stages (“P0xP5”, “P0xP10” and “P5xP10”), differentially expressed results for each pair of stages (“P0xP5_DE”, “P0xP10_DE” and “P5xP10_DE”), and differentially expressed genes exclusively expressed in each stage (“P0_DE_exclusive”; “P5_DE_exclusive”; “P10_DE_exclusive”)

Genes (320): C8A LMBR1 FGL1 TREX2 ALDOB AHSP C9 C5 C1S IDI2 AGER AMACR SLC40A1 MIOX FOXD2 C4BPA PDK4 MYH7 ANGPTL3 ETNK1 CP RAB17 PFKFB1 MACF1 TMPRSS6 CUL9 TSPO2 ALB KCTD15 GALC CRYBA1 SMYD2 PROC KIAA0319L C3 ABCG8 TREML1 FERRY3 KLF1 ASAH2 XKR9 LCAT UCMA FECH TRIB3 CLK1 AGMAT TCEA3 PNLIPRP2 HUWE1 MKNK1 FMO3 FYB1 SCN2A RHCE MOB3C COL2A1 ANKRD50 SATB1 APOA2 ALAS2 YEATS4 CAT ITIH2 NDUFS2 HHLA2 RUSC1 FOXA2 KYNU ADGRB3 ACO1 MTMR14 BIN1 HGFAC CDPF1 GCKR ELANE DECR1 F11 ADRB3 GLRX MGST2 CHI3L2 ALLC COLEC10 NR4A2 SERPINF2 CAMK2B TTC36 DAB1 SLC30A1 UPP1 HSD17B2 HCAR1 PLA1A ZBTB20 IER2 PPP1R37 SPTB ANXA4 SAT1 HRG AKT1 PPIB LPIN3 AFP GNMT CPN1 C6 CSF3R PLAC8 GC OTOP3 F9 FGB LRG1 KRT25 MLXIPL KLKB1 SERPINC1 CREB5 ATCAY THOC2 TF EPB42 F7 APOA4 F5 FXYD2 PCF11 CEBPE KLK7 ATXN10 CPS1 MBL2 CRYBA4 NAPSA HAAO LECT2 RPL10 MOGAT3 TBX6 HPX AGT LRRC15 MASP2 CFAP251 HSD17B11 CLEC3A PDHA1 PFN1 KRT23 FAT4 ESD NECAB3 SLC6A12 PLA2G1B CPB2 F12 EMID1 SLC25A48 MYOG APOLD1 FABP1 HPSE SLC46A3 CPNE3 ABCG5 TTR PDGFA C4BPB LBP VTN UCP2 GJB1 CCDC152 SERPINI2 ERMAP MOGAT1 CLPS PRSS57 CRP TAT GMPS G0S2 GHRL HGD CRYGN MAP2 MME THPO VSIG4 HPD MAOB CRYBB2 SOAT1 CES1 PEMT TCAP ZFYVE26 SERPIND1 PTGR3 RPA3 CPOX UROC1 CLDN10 GYS2 RPL4 SERPINA6 FBP1 PNLIPRP1 CFI HMGCS1 SERPINA11 APOH PDGFRB GBA3 CYTL1 SPATS2 MED6 NR2F2 SPP2 SLC25A47 HAO2 BFSP2 C8G KNG1 ALG1 TYMP FOS RNPEP PRODH2 FBLN7 RAD50 ZGPAT PEBP1 PKHD1L1 SPMIP6 SLC27A2 AGXT FAM89A NFE2L2 DUSP1 RNASE4 LCP2 EIF4A2 TMEM170B RHBG KLK14 ATPAF2 ASGR1 CENPM ASS1 ASPRV1 OTC PLG CHRNA3 SLC2A2 TMEM38A CCDC78 CEL ANG FGA NYNRIN PRR36 AGMO SPTA1 AMBP RBP4 RAPGEFL1 CPB1 DAD1 AVP LYPD2 FGG C6orf62 FSTL3 BAMBI FAM20C TGM5 APOM CTBS CPA1 EPOR GSTA4 PHGDH CNMD GDPD3 KEL LIPC SOX4 GRIA2 NUDCD1 PRSS36 SELENOW HSD17B12 ANGPTL8 BHMT SULT1C3 CST7 ORM1 RDH16 SERPINA10 ETV5 HPN AOPEP CD8A LHPP PROZ CRYBB3 EPYC SELL SLC7A4 IL1A CTRC HOGA1 STXBP6 CREG1 ARHGAP26 PARP6
Column: 12864_2019_6240_MOESM3_ESM.xlsx-P5xP10_DE-Gene_names

Genes (21): ARRDC3 SLC5A1 PYGL FBXO10 THAP12 HMCN1 BMP7 LCT CELSR3 FTH1 RPS12 GPC3 ELAVL2 PTGIR ARHGAP21 TRIM45 EEF1A1 RNF6 GBX2 CDC42EP3 EDRF1
Column: 12864_2019_6240_MOESM3_ESM.xlsx-P0_exclusive-Gene_names

Paper: PMC6858782
